Gene lists read by software from the paper's tables and supplementary files (Rummagene). Names were converted to human gene symbols, whatever the organism studied; row order is not kept.

Genes (32): OR1D4, PSORS1C1, HTR3E, TIMM9, WWP1, SLPI, MED11, DRAM2, CHCHD1, APOA2, EAF2, WNT8B, MAGEA1, WFDC12, ERCC6L, KLF10, PRXL2C, CETN3, COPS8, PGAM4, MYDGF, MAGEA3, CUTC, SMIM20, ARHGEF39, IER3IP1, FOLR3, OR10H2, OR2T12, TBX20, DRD4, MAK16
Column: abb3461_Table_S3.xls-Supplementary_Table_3_on-treat-Unnamed_0; abb3461_Table_S3.xls-Supplementary_Table_3_on-treat-Gene_Name
Caption: Table S3

Genes (922): CDC40, CEACAM18, CCSAP, AJM1, OR2Z1, WFDC10A, NACA2, ZNF852, CST1, GP9, RDH16, PRAMEF4, GPR25, ZNF613, TIAM1, IAH1, TMEM223, KLHDC3, LRRC14B, MAGEC3, GSX1, ZBTB18, TPGS1, EAF2, HNRNPH2, MTMR4, CHRM4, PABPN1, MEN1, TIFAB, DCLRE1A, CLDN24, RUNX1T1, C1orf122, LDLRAD1, ZNF846, NR1D2, KCNK13, SRSF5, SPACA3, SRRM5, ASS1, RNF7, GARIN3, IQCF6, GOLGA6B, P3H4, KRTAP5-9, NOA1, MRPS26, CLMB, TIMM17A, OSBPL11, RPS4Y2, GJB6, PAXX, QDPR, SELENOP, MAGEF1, PLA2G5, PRB3, IGFL3, EDEM1, MRPL54, SLC35G3, FUT5, S100A9, TGFBR2, MYPOP, S100A3, PRSS1, TM4SF5, NDUFA9, LHFPL7, BPIFB1, MED9, SDSL, C3orf52, GRK4, LAMP5, HLA-DOA, GJB2, CFAP68, METTL21A, TRMT61B, FSCN3, TCEAL6, KCNJ12, KLHL8, ZBTB9, TFF3, OR1E1, AGXT, PPP3CA, SNRPA, SMIM10L2B, CASP7, SHMT1, CCL1, SCRN3, MYG1, TNFRSF12A, CA5B, TMEM88, TMEM95, PEF1, NATD1, CMTM8, OR52N2, FAM24B, AKT1, IPO9, FAM110D, C10orf53, PSG6, SPPL2C, SYNE3, CSNK2A2, WDR59, B4GALNT2, ATL1, ZNF80, TM6SF1, MUC16, CDSN, FAM221B, TEKT2, UBL4B, CABP5, PRB4, TMEM203, LDHD, LYSMD1, ACP5, AAMDC, PTGES, FBLL1, RPP30, MRPL53, LYZL2, GNB3, OR2G3, HABP2, SLC25A51, CEBPE, AADACL4, OR7G1, CDCA4, RRS1, MIS18A, MRPL14, MPLKIP, SCOC, ATP6V0D1, PWWP2B, ANKRD44, INO80C, KCNC1, CRTC2, ZNF75A, TMEM176A, CHEK2, ERCC6L, NUDT19, ZNF835, COG1, CSHL1, APOA1, GOLGA6C, NXT1, SPACDR, SEC14L3, OMP, IHH, SPATA31C1, CATSPERD, WNT1, C9orf72, TNNT3, HSD17B1, DYDC2, ELSPBP1, OTUD1, SOFU1, PATE3, C17orf58, SMAGP, LRRC46, FAM90A1, GARIN1A, GAL, HLA-DQA1, POMC, TESMIN, GNG4, MED11, ZNF446, CYP4V2, DRD4, ZNF256, HNRNPAB, PTP4A3, B9D2, MNAT1, PPM1K, SRL, VMAC, EBF1, KCNG4, SH2D6, GPR20, DYNLRB2, GGA2, VEGFC, ATP1A4, PABIR1, GID8, PRSS8, RAC3, MBIP, TXLNG, MOSPD3, GINS3, ZBED2, CREBL2, LTC4S, OR2M7, BNIPL, BCKDHA, CEBPB, MLNR, MAK16, GIP, TLCD3A, SLCO2A1, DCAF7, FAM89B, BEND2, LINGO4, PADI2, MRPL55, SP9, SDF2L1, KLRG1, SESN3, TRIM40, PRKRA, TLE1, FANCF, PI3, PRAMEF17, FABP6, WWP1, RET, SMIM20, CD70, NIPSNAP3A, NME3, MRGPRG, ANHX, CCL17, IPO8, ATP2B3, MRPL48, PNMA5, GPX2, ZRANB2, OR8B12, FBXL12, SLC2A4, PLSCR3, CALHM2, CLUL1, CD177, GAK, DNASE1L2, LRRC43, PROCR, GRP, HMX1, ZP1, HINFP, SOX4, MMAB, IL37, SUPT20HL1, KRT36, ELK1, BORCS7, IKZF5, CEBPZ, EDN2, C16orf86, ANKRD37, GSTA3, SLC51A, CDH16, VRK3, ENO3, TARM1, SPZ1, CRTC3, TST, LAMTOR5, VMO1, PTH2, PIRT, CST9, RNPC3, CCNG2, ACTL8, POPDC2, FAM187B, RUMY2, CRYBA1, HENMT1, GLRX2, DUSP23, CDCA3, ABO, PDCD2L, OC90, FABP1, MAGEA1, NIM1K, CSGALNACT1, APOBEC3H, GSTM5, WDR18, LY86, CDRT15L2, DRAM2, IVL, PNPO, CX3CL1, PRRG3, TRIM68, S100A14, PIP4P1, BTBD6, PHYHD1, PRSS55, IER5L, PRDM7, WNT6, NME2, GOLGA6L6, PNMA1, TEX35, GOLGA8S, FIBIN, SLC38A1, RAB42, DNAJC7, DCXR, LYPD2, MRPL41, CCL26, KRTAP10-1, KRTAP5-11, ALDH18A1, PRSS35, TCEANC, INSRR, SPATA31A6, CDHR4, MMP24, CTAGE15, SMDT1, ZMAT5, VPS51, APOA2, SMYD2, ADI1, ACOT4, GAST, RAB40C, RGP1, RAET1G, SIAH3, TSNAXIP1, BSX, CUTC, FMNL3, SIGLEC8, CAVIN3, KIF15, PSMG3, PPP1R15B, ISYNA1, PLEKHA6, GLIPR1, NOVA2, DDIT3, FRG2B, AWAT2, FOLR3, PRXL2C, NEUROG1, HBQ1, ADORA2B, AOAH, ZSCAN5A, P2RY13, ATF7IP, ZSCAN29, LKAAEAR1, ZNF329, KCTD15, PRR18, PLAAT1, KRT5, CDK5RAP3, CD5, KRTAP12-1, ADCY6, PRAP1, RIPPLY1, ORAI3, ZNF669, UBAP1L, ABHD2, RAB27B, ARL2, HLA-DRB1, ZNF784, TIMM9, DNAJC3, HMX3, WFDC10B, TAC4, PHOX2B, EPS8L3, KAT14, PYDC2, OR9Q2, RELA, GMPPB, MYL2, ZSWIM3, SHISA8, C6orf141, KCNK18, LAT2, NUDT15, CYP21A2, SAMTOR, CRX, PLEKHG2, SMIM11, MT3, TMEM240, TMEM208, CAV3, OTOS, PLA2G2C, TMEM278, CD1C, PRAMEF11, GHRL, FNBP4, PIH1D1, KLF14, BHLHA15, AMZ2, LPAR2, RENBP, UBE2C, CETN3, TRIM65, OR7D4, CWC22, NFKBIB, CST4, IGSF6, TSLIG3C, HERPUD1, EYA3, NDUFB10, MYL10, KRT79, HRNR, ADIG, HSPB7, BEX1, MAGEA3, LRRC26, XCR1, PRKACB, PCDHGA5, PLLP, GCSH, FITM1, CXCL17, CNEP1R1, FOXO1, C6orf120, ZNF320, TMEM256, HCFC1R1, PGC, HTR3E, ZNF658, DRICH1, ZNF429, RNASE10, CHST14, KRT40, TMEM204, WNT2, SDR39U1, SPANXB1, VSTM5, MRPL11, BIK, RAB4B, PGAM4, ERVW-1, TIMCC, SLPI, FDX1, PDZD11, C2orf69, ECH1, CHST13, MRPL47, COX8A, ZNF281, DCLRE1C, ZNF92, PABPC1L2B, LYZL1, SFTPD, NR0B2, TMC4, PMS2, IER3IP1, SYAP1, CYP4A22, FGF8, PCP4, LAIR2, LYSMD2, ACSM6, CCDC50, INSM2, NDUFAF6, UFSP1, ROPN1L, UCMA, HSD11B2, CD22, HDDC2, POLE4, DFFB, CBY1, TNP1, PDZD9, NUDT13, BANF2, UPK2, TTC9B, KRT9, LHFPL6, DEFA6, TPGS2, CRYM, ZFYVE26, CFAP144, CCL7, RPS4Y1, COPS8, IL10RB, ADO, MAGEH1, APOL4, PRAMEF14, C1orf54, EEIG1, LRRC36, NT5C, CPA4, HOXD1, OARD1, JMJD4, TOB1, OLFM2, MCRS1, TNFRSF13C, WNT8B, LGALS16, ST3GAL5, ALG11, PHLDA2, OAZ3, MYOG, PLGRKT, CTAGE4, SIGLEC7, CDA, SLAMF9, CST8, SP5, PURB, CIAO2B, GSTM2, DRC5, HAGHL, SLC39A2, DNLZ, MYDGF, FOXS1, CDK2AP2, CCL28, SHLD1, CTDSP2, DALRD3, FAM120AOS, RFK, ZNF460, PGLYRP2, IGFLR1, GSTM1, ZWINT, C16orf90, ZNF555, SS18L2, TGDS, SDHAF1, OR10Z1, TMEM181, CYB5D2, ABT1, DAND5, NCBP2AS2, TCF24, USHBP1, DHX35, NUDT7, CES5A, TGFBR1, RNF125, ZNF623, NAA10, THTPA, MRGBP, RFXANK, CD72, JAM3, HCFC2, MAP1LC3B2, IL3, RPP38, ZNF383, SUN5, NEDD8, CFAP251, LCE6A, ZNF836, DET1, GOLGA8F, PI4KA, WDR31, CCL16, ATOH8, C16orf95, OPN1LW, PSMC2, RTP3, DDB2, MRPS24, EXOSC8, PGP, DUS2, ZP2, MGAT3, EBPL, NSMCE3, BHLHA9, CHCHD1, IL20RB, TRIM61, PTS, SLC23A3, GNG7, GRPEL1, CCDC125, ECI1, CBLN1, OR1D4, AHSP, KCNA10, PRM3, HEATR9, SMIM1, GJB7, DUSP12, RBM45, RBMXL2, TRMT61A, CHERP, RGS8, CMA1, KISS1, SPATA31F1, PNMA6A, CLASRP, ZHX1, POU5F1B, C20orf203, ARHGEF39, YEATS4, TCERG1L, FEM1B, CPN2, KLK1, ABCC6, TRMT10B, GALNT8, MUC7, CD1A, TMEM126A, KLHL36, NKX2-3, ZDHHC6, REG3A, OR2T12, KRTAP5-8, KLK15, PLPP6, GH2, ZNF707, MAGEB16, SLC9A5, SLC35G6, IL20, CLASP1, ZNF212, PHOX2A, ASMT, PIAS3, PSPH, SLC7A7, ZNF28, ANKRD45, MAGEA8, EMB, CHADL, PIGR, HACD2, PHF10, EFNA4, CXCL5, PSORS1C1, MYO19, BLNK, GFRA4, SLC22A13, COQ10A, GOLGA6D, ORC3, TINF2, SNAI1, REX1BD, AASDHPPT, KEAP1, CCDC28B, MAU2, KLF15, HASPIN, TMEM179B, CHMP6, CHCHD5, EDEM3, BOLA1, ODAD4, POP5, MBD3, SYNE4, SCT, TMOD2, TSPO2, GPR3, TOMM34, MRPL49, CA1, CLDN25, CISD3, PHGR1, TEX13B, TMEM225B, GPRIN3, GEMIN6, HLA-DQA2, TBX20, AHSG, GABPB2, SYCE2, IZUMO1R, IL22, NUDT14, SIX6, NUDT3, S100A12, LDOC1, KRT33A, GOLGA6L7, PROK2, NSUN4, KRT33B, OR2M4, KRTAP21-1, ARL15, PDZK1IP1, NBPF6, LCE1A, TBC1D20, NAE1, HLA-DRB5, MOB2, SPIN2A, CCL19, ZNF174, CYP1A2, MRPS10, CEBPD, OR10H2, HPF1, GLTPD2, RHBDL2, AGER, LAGE3, GGPS1, SYCE1, SIRPD, CDK4, ISX, CST2, KLK5, METTL23, GRAP, MANF, CHURC1, BTG3, CDC42EP2, FAM177B, KRTAP12-4, SPMIP9, YAE1, CLDN14, TCEAL7, FBLN7, AZGP1, HAMP, CIBAR2, IFI27L1, CALCA, CALB1, HSBP1L1, RDH12, PRSS53, C11orf68, LHFPL3, PDILT, PRAMEF5, QRFP, CD86, WFDC12, TCAP, TMEM69, PRPS1, DIPK1C, KLF10, AARD, HRAS, PEBP4, SUN3, GOLGA6L10, TFF2, PFAS, ASPNAT, SPATA31G1, OR2J2, FGF18, CD3E, C8B, ROMO1, ANKDD1A, PGRMC2, VNN2, COPRS, TEX44, NUFIP1, TIMM8B, EXOG, FHIP1B, SLC35G5, CKS1B, SLC25A20, PABPC3, CHODL, NNMT, GOPC, ORAI1, TOX, PSMA1, FBXL8, CYB5B, DCAF16, CD180, ZNF665, GOLGA6A, PRAMEF6, EXOSC5, MYO9A, TSPAN32, KCNMB1, UBE2E2, PNPLA2, CD33, VGLL1, CHCHD4
Column: abb3461_Table_S3.xls-Discovery_Cohort_DEGs-Unnamed_0; abb3461_Table_S3.xls-Discovery_Cohort_DEGs-Gene_Name
Caption: Table S3

Genes (395): IFNGR1, AFMID, RANBP9, ERCC6L, MAGOH, CGB2, CD79B, MIA, TMEM235, OR2T12, HTR3E, LCE1D, NUPR1, NDUFAB1, SF3B6, DEFA4, IDH3B, C1D, TIMM10, ALKBH1, TMEM134, ODF4, DDX3Y, RDM1, PPIL1, OR10H2, DYNC1LI1, SERP2, SLC38A2, MCEE, WWP1, CATIP, PRSS38, SNCB, OR1D4, GRB14, AIM2, SCGB1A1, TAGLN, TIMP4, ANAPC15, OR51S1, MTHFS, LCE3E, BRD7, NPIPB13, UBE2D2, PCNA, TCEAL3, KRTAP10-3, BCAS2, KIF2B, ALDH3B2, PIERCE1, DAD1, ZNF880, TRNT1, C10orf53, RGS18, GJB1, CMC2, CA2, ATP11B, KPNA7, NINJ2, CCDC7, PAK2, CHCT1, MAGEA1, PPM1B, SEC61G, YES1, MAGEA4, KLHDC1, CHCHD4, UTY, COPZ2, MED11, GKN1, MBD3L3, TBX19, CD47, ORC6, WFDC12, APOM, ZBTB24, NRTN, CENPV, PGAM4, TEX38, TRA2A, FANCF, C1orf52, DMRTB1, COX5A, PPBP, SMIM20, JAM3, MFF, MMP23B, LHFPL7, SERPINA4, TAOK1, MYDGF, HDGFL1, IGFBP7, SCNM1, THEM5, SERPING1, OPA1, RXFP4, MIX23, FAAP24, HES3, TAX1BP3, HOXC10, DRC1, CYTL1, MTDH, CNOT10, ZNRF2, FOLR3, C17orf100, LYPLA1, BHLHE23, H3C13, TMEM165, IMMP2L, MIER1, SYNC, TMX1, TIMM9, PYDC1, VPREB1, RTP4, COXFA4L2, RBM18, PRSS41, TCEAL2, NUP54, OTOP2, GAPT, KGD4, SUMO4, RPRM, PINX1, PLSCR1, DND1, DRAM2, SAMD1, COX17, WNT8B, LRMDA, PSME3IP1, LCE1F, CDK7, SPACA4, RFC4, KLHL11, CLEC4M, CCNB2, FIP1L1, LSM6, CYREN, GALP, TDRD3, CCDC154, NXNL2, PNO1, GKAP1, ZNF141, NDUFS1, WSB1, EGLN2, RAC3, CACYBP, RNF138, GZMA, RBBP9, IZUMO4, SMIM19, CAVIN2, GNG13, USP12, CRCT1, NEXN, AVP, NPPA, PRKAR2B, NRIP1, SUZ12, MYPOP, CCL5, MASTL, PHYH, HOXC9, HIGD2B, FCHO2, GYPA, BBX, PSTPIP2, MYBL1, IFI44, H4C1, VCX2, IL7R, CLPS, SLC25A32, ZNF431, APOA2, PSORS1C1, KRTAP5-11, EMC9, ATOH1, COPS8, INIP, SLPI, LEFTY2, SMN2, HRAS, ETFRF1, TOR3A, PRXL2C, C18orf32, GTF2H1, C8G, OTOS, TNFRSF18, NDUFA6, HSPE1, CMTM8, PMEL, WLS, IRGC, MAK16, MED10, TASL, BPIFA2, BLZF1, CDC42SE2, HDIP1, AP1S1, MAGEA3, NDUFAF8, FAM13B, OR2T35, COPS4, LIN54, STH, ELOVL7, ARGLU1, ZNF573, PPIL3, MRPL46, SIX2, WDR83, ZNF22, MT1X, GABARAPL1, DPEP3, TNNT2, CDC73, PF4V1, CCK, GNG5, SCLT1, KRTAP10-6, OGFOD3, CDK17, DUSP28, IMMP1L, PROKR1, MAP3K7CL, SELENOS, IER3IP1, TTC9C, ZMAT5, NEUROG1, CFP, ARHGEF39, MAP2K4, SH3BGRL2, CLEC1B, GLA, RAB12, VPS37D, UQCRFS1, FKBPL, PSMD7, OR8S1, SIRT2, DNAJC2, TMSB4Y, EAF2, SHISAL2A, UQCRQ, H4C6, PCBD2, ETAA1, FGFR1OP2, ARHGEF35, KLHDC9, SMNDC1, OR2T2, ELOVL3, POLR3B, MRPL1, CALHM6, PCGF6, PCGF5, ZNRD2, RBM39, C18orf21, RRAS2, REEP4, SLC35A1, GIMAP2, REM1, NDUFA12, C8orf76, IGLL1, FABP3, SUGT1, HTRA1, DRD4, BSCL2, ZFAND1, JKAMP, CHCHD1, EXOC6B, H3C10, ORC5, CRYAB, PTP4A1, CAPG, CXCL5, SYP, PPP1R14B, MBOAT2, TMEM60, SCG5, SPACDR, MRPS18C, UQCC2, COX4I2, CABP2, CFL2, PRAMEF4, GZMM, HSD17B1, PPP1R14A, CETN3, STUB1, HAUS1, AMDHD1, COX8A, CKLF, PTF1A, KRT36, SMAD5, UTP18, OR10S1, KLF10, ABRAXAS1, SFRP5, DPM1, METRN, MRPS17, UBXN2A, CNMD, SMIM26, PDIA3, CDKN3, RAB2A, REX1BD, ANGPTL4, RBIS, TMCO2, TSPAN2, MRPS30, ACVR2A, PLAC9, PGLYRP1, SNORC, MAP1LC3B2, CUTC, KAT8, ATP5MGL, KRTAP10-2, MAP1LC3A, F2RL3, C1orf74, ERICH5, MDK, FTCDNL1
Column: abb3461_Table_S3.xls-Validation_Cohort_DEGs-Unnamed_2
Caption: Table S3

Genes (29): MT1H, MBD3L5, AGTRAP, OR9Q2, CD1A, UQCC5, ZNF117, LCE3E, CHST12, TNNC1, ELAC1, ETHE1, AHSG, TMEM270, OR10P1, SPANXD, PLD4, TFF2, SMIM24, APOA2, ACYP2, IGFL1, CTAGE6, CDRT15L2, GGTLC1, SPACDR, H2AC13, KRTAP6-3, MAP2K4
Column: abb3461_Table_S4.xls-Supplementary_Table_4_pre-trea-Unnamed_0; abb3461_Table_S4.xls-Supplementary_Table_4_pre-trea-Gene_Name
Caption: Table S4

Genes (235): LCE3A, TTC32, HLA-DOA, NME7, RIMBP3, CST9, TP53RK, IGFL4, C10orf53, OR2G3, AQP9, SFTPA2, SPATA31C1, NPPB, RXFP4, CX3CL1, NFS1, KRTAP21-1, OR52N5, GRAP, KRT10, MBD3, PTRH1, C11orf68, CRH, ETHE1, MRPL21, SPPL2C, CLIP1, ADD2, PREB, SPINK2, GJA5, IZUMO1R, S100A9, SPRR4, TMEM179B, LCE6A, OR10G7, TMEM270, SKP2, CSF2RA, PUS3, RPS4Y2, DAD1, FCAR, TMEM181, APOA2, KRTAP5-8, ZKSCAN4, HBM, ELAC1, ASGR2, LCE1C, HBQ1, ACYP2, KRTAP10-2, CD38, LY6D, ADGRG3, MACIR, CHST12, LRRC26, RNF186, AVPR2, ATG101, INSL3, OR2M7, RITA1, TEX13B, AANAT, HES3, P2RY13, PHGR1, ARMS2, OR2M4, AHSG, GINM1, LILRA2, CMC2, DEFB1, CENPV, KRTAP5-10, CDRT15L2, CT47B1, ARL16, LCE3E, SPACA4, ZMYND19, OR2A5, ATOH1, DNAJC3, CST4, TARBP2, DCTN6, SPACDR, POP7, SIPA1L1, INO80C, BPNT1, MT3, SRD5A1, MBD3L5, SPANXD, FAIM, CTAGE6, MT1A, APOBEC3H, TM2D1, PLD4, XTBD1, FRG2, TMEM240, KRTAP6-3, TNNT3, GJB7, PLPP6, KLHDC2, CCL24, AAMDC, OR9Q2, OR52K2, CDA, TRIM65, OR1D4, ZNF875, UQCC5, DNAJA3, PAAF1, WDSUB1, TIGIT, MEDAG, NXT1, TENT5B, IGFL1, LSM2, RNF122, LYRM7, MSRB1, CYB5D2, COX20, BOLA3, SMG9, KRTAP10-11, KLHDC1, SCGB3A1, TMEM145, PCGF2, PIGC, NEU3, CSKMT, OR2J2, RRAS, ZNF843, MSRA, LEUTX, TNNC1, ZNF438, EIF4EBP1, NOPCHAP1, ZBTB12, CCNB1, CIMIP1, MRGPRX1, ENDOG, GGTLC1, SMIM24, OR7G1, NAGPA, SURF2, MPZL3, PHLPP2, RAET1G, KRTAP26-1, IER3, MT1H, PHLDA2, KRTAP17-1, C7orf33, HCFC1R1, AGTRAP, SPX, CD1A, ZNF117, HSD17B14, OR7A17, DHRS1, H3C1, KRTAP5-7, PRAMEF11, ENHO, MASP2, PLEKHA7, EXOSC6, SPATA25, LCE2C, SPAAR, TFDP3, NR2C2AP, MANBAL, HMGCR, TNFRSF12A, NUDT14, HLA-DQA2, REG3A, MAP2K4, ISYNA1, HES6, ERCC6L, MALSU1, VAMP7, ZNF175, MERTK, HP, RAB6D, INHBB, RNF223, H2AC13, SOX4, OR10P1, SIVA1, ZNF114, DHDDS, LCE5A, TFF2, PPP1R14B, RARRES2, C9orf50, INSRR, COQ5, HAGHL, FCGR1A, RCAN2, OCEL1, LENEP
Column: abb3461_Table_S4.xls-Discovery_cohort_DEGs-Unnamed_0
Caption: Table S4

Genes (1217): NDUFS1, NEUROG3, VAMP7, HBP1, MTX1, ITGA3, LMX1B, DCTN6, TBC1D31, ZNF487, EIF4E3, GPATCH1, EBI3, OR2T27, MMP19, TXNDC16, NSMCE2, DKKL1, RHOF, AKR1C3, ME2, BANF2, GOLGA6L7, GNL2, APLP1, SBK2, H2AJ, CPA1, FGF19, OR2V2, GOLGA6L1, PECAM1, NPIPB3, NFU1, GGT5, OR7D2, B4GALT3, ZNF706, GPIHBP1, POLB, RABEP2, CNOT6, INTS13, TFAP2D, SETDB2, IFT57, CEP350, KPTN, SDHAF3, JSRP1, ZNF292, USP14, SLC35D2, UBLCP1, FAF2, MICU2, SKA3, CPZ, CRB3, LLPH, ZFAND1, PLEKHA5, LIMD2, DHX57, CHD9, ASPM, RCN3, CCL17, PTPN9, RHOT1, DCK, ATF1, DPPA5, NPAT, FHIP2A, ACOT7, VEZT, H4C11, EDN2, CNTLN, RFXANK, CELA3A, WFDC1, TNP1, DCD, MVB12A, NOTO, BLZF1, EFNA3, TAF10, VPS13C, PDS5B, DCAF6, CHD6, ESCO1, DUSP9, RAB18, TSPAN17, CNFN, RGPD8, SSB, IFNL3, SPIN2A, VPREB1, CHIC2, SSBP2, COPS8, SLC35A1, MTHFS, ELAC1, CLDN23, ORM1, KCNN4, RASA2, PTPN22, KLF10, CRYBA4, IFI44, AMHR2, TREM2, HAUS1, EIF1AY, ANGPT1, EXOC2, SMARCA2, CCNP, SMYD3, NAGPA, ZC3H7A, CAPN10, NDUFA5, GPR143, IFT74, HOXC12, TULP1, OAS1, GK, AGTRAP, CCNB1, CFAP157, CSE1L, EIF1B, DENND6A, METTL15, PPIL4, SACM1L, CST8, CD1A, RHOBTB3, NUDT2, TLCD1, PRG2, ADAP1, PIK3R1, CHRD, BAK1, TMEM89, CLPSL1, PLPP5, SERINC1, EAF2, PRB1, LYG1, SBDS, IGSF6, RICTOR, USO1, MED13, ATRX, RGL3, GTF2A1, TFB2M, TOGARAM1, PTK2, TPMT, HLA-DOB, PLPP7, EMC2, ZFX, RDX, TIMMDC1, NR0B2, CCDC25, NKX1-2, TRPM7, PCCA, LMOD2, PPP1R17, KLRF1, TTLL13, DYNLT3, METTL1, CPLANE2, RMC1, EZH2, GJA4, TULP2, KRTAP10-6, SRSF9, CLDN9, RAPH1, ATXN10, SNX4, RAB9A, RAB25, DCXR, GPR139, DCBLD2, LRP1, MORF4L2, OR10H2, TMEM187, COMMD6, RALGAPA1, PIK3C3, KRTAP10-12, ITPR2, REV1, IL3, IGLL1, KLK6, TMEM52, TTC1, LDOC1, GALE, LYPLAL1, MAP3K7CL, IL36RN, CUL4A, NRTN, CNIH2, PLOD2, C1QL4, VPS36, TMOD4, AP3B1, XPNPEP2, OXER1, RMND1, STEAP1B, CSNK2A2, OVOL1, NBDY, ETHE1, EPO, SLAIN1, NTF4, TRIP6, DNAJC16, DDX3Y, EBP, MRPL48, TMED5, CD109, RFK, ARHGAP15, SEC22A, CNST, CTAGE6, SLC25A32, TFF3, CRYGD, NICOL1, OR10Z1, USP33, PGPEP1L, COA8, SYAP1, ZFAND2A, TJP3, ABHD18, FBXL17, PROS1, SEC14L4, KRTAP12-1, ZNF22, FSTL3, C17orf100, MBIP, CBR1, ARMC10, RAB3GAP1, EIF3M, UQCC5, ORM2, AGTPBP1, GMCL1, OPA1, OAS2, CDC123, ARHGEF25, FNTA, IL17D, RNASE3, FNIP1, PAPOLG, BRD7, SLC25A47, MARCO, THPO, CDC42BPA, TXNDC2, ZNF117, LYPD1, PSMD9, CALCOCO2, OR52M1, MAPK8, SLC33A1, NCKAP1, PAXX, ETFRF1, AKAP7, VAPB, CCDC117, SVIP, H2AC4, ZNF451, ISY1, MIS12, GSTM1, CDK8, SPACDR, FAM187B, MLH3, STPG3, SIKE1, SCAMP3, TOB1, DMPK, HCCS, TFF2, COL26A1, RGS11, PPCDC, EBAG9, CCDC7, BANK1, RACGAP1, HMGN4, VCX3B, NMS, PCMTD1, TNFSF13, RAB2A, SLC7A4, AGXT, NPIPB13, UBE2J1, RNMT, MUC2, BIRC7, LAMP1, ELP2, TAF9B, TRAPPC6A, STK11IP, GALP, NUP43, UBR1, GJD2, ARL4D, CRELD1, KLK4, CSPP1, CEP70, MTREX, TNFRSF12A, CIMIP2B, ST6GALNAC2, RUFY2, ANAPC5, RBP5, ESRRA, BTAF1, SUSD3, SLC38A2, LRCH3, NIPSNAP2, RBM25, GSR, BLOC1S6, TRAF6, CGB2, MZT1, PLOD3, RBP2, GABPA, FCHO2, GEMIN6, STH, RIPPLY3, MCCD1, ELF2, HSPA1A, PEX11G, CA9, TMIGD2, SLC30A6, SCARB1, LYAR, LACTB2, GINS2, KCTD5, TIMM17A, USP6NL, EPHX3, MAP2K4, RSBN1L, OR56A1, MPP7, SDHAF1, NAA15, ADD3, MBD3L5, DLK2, MTM1, TMSB15B, U2SURP, WNT8B, HGD, MRGPRD, CMA1, HINT1, ITGB3BP, RDH12, ITLN2, PCP4L1, CYP4F2, PINLYP, EMB, TCF12, ABO, ZBTB33, MT1G, PSG9, EIF2AK2, TAP1, SYP, NUDT8, PLSCR1, NHLRC2, CLEC11A, CSHL1, GAPT, RPRM, C1orf35, DNM1L, CDC16, TMEM270, FUNDC2, DRG2, PYCR3, PGLYRP2, CHRAC1, VTA1, GRP, EIF2B2, RPUSD3, RHEB, MAL, SLC30A9, GOT1, MPV17L2, DPH3, PIP4P2, CDCP2, N4BP2L2, CRABP1, DPY19L1, BAG2, PFN3, PSMA1, DRD2, FOXD4L5, FER, GGTLC1, CCNY, TACR2, CLEC2L, ATP6AP1, ZNF583, ZMYM5, YPEL4, RAB2B, RPS6KA3, SCLT1, MBTD1, CCDC47, ANKRD28, KLRG2, GPCPD1, AKTIP, NVL, TSLIG1, RTBDN, FAM180B, IGFBP6, DNAJC13, REPS2, PIN1, STXBP5, GYPB, DEFB123, OFD1, TFPI, KTN1, NUDT14, PSMC6, GPX2, MPC2, ZNF143, LMBR1, CACNG6, PNPT1, MED12L, NDUFB4, DARS1, THTPA, RRP9, TUT4, TNPO1, MRPS24, METTL18, UBE3C, HIF1A, HPX, PHC3, KRTAP12-3, BRAP, OR2T3, TAOK1, ASGR1, COMMD2, HNRNPU, NIPSNAP3A, ARMC1, MBD3L2, CDRT15L2, PTGIR, KLHL8, NOD2, CDKN3, TAF1B, TPSG1, PKD2, FUT6, TMC4, SH3BGRL2, ZMYND10, RTKN, ANKRD39, MAT2B, C16orf89, TIA1, OR10P1, TRAPPC6B, CASP3, HOXB1, BRWD1, SERINC2, AUP1, CERT1, LARP4, CD177, ZNF24, LTC4S, CMTR2, RCHY1, CFB, PRSS57, POLE2, TNNT2, CARNMT1, TEAD2, CKM, LARS1, STAU2, TBCEL, H2AC13, ELK4, SPART, MS4A1, MDP1, GUCY1A1, ANKRD10, STRAP, KIZ, PRM3, NUPR1, PSG6, NYAP1, PRB4, MOSPD2, STX12, UQCRB, ARMC8, REPS1, CEP43, TNNC1, ZNF586, APOA5, HPS3, HOOK3, OR9Q2, RBM41, RC3H1, KLHL9, LCE1D, FOXD4L4, EIF1AX, PUM3, RNASEH2A, LRBA, VPS13A, NUS1, AVP, ERAS, TATDN1, NECAB2, MOB1B, PMEL, SLF1, PSRC1, DCP2, CABP5, C9orf40, LRRC18, MSH3, FANCL, IRGC, OGT, OXSM, BACH1, OXR1, NEU2, VCPIP1, CCDC51, APLF, H3C13, THEMIS, CIB4, CCL19, COPS2, OR2T35, DDX6, ALDH16A1, DLG1, APOA2, UMAD1, UNC50, EDEM2, OMA1, SRSF6, CCL4, SWT1, HUS1, ACYP2, BPIFB3, PRPH, SLF2, MED23, PLA2G4F, FITM1, EEIG2, SAMSN1, ATAD2, CWC22, SYT8, PITPNB, ACOT9, PEBP4, NEIL3, HDIP1, AAGAB, GPR101, VPS54, BTK, OLFM2, HSD17B12, NPM3, PPP1R27, KRTAP10-8, CDC5L, CLEC4G, LSM10, THRSP, TPR, DPYD, VENTX, CNOT11, SPTLC1, PANK3, AKR7L, CENPC, PF4V1, STK4, BZW2, SLC10A7, STYX, CELA2B, TOMM20L, NDFIP1, PDLIM4, QPRT, ZNF155, MYL6B, RAPGEF6, TRIM23, MT1H, DAPP1, SLC25A43, IL6ST, AKAP9, DPH5, ZNF766, ARHGEF35, RNF38, STK38L, PAN3, MPI, USP39, FJX1, MTFR1L, THAP1, APOC1, SRBD1, HEMGN, PRAMEF22, GUCA2A, MAGEA4, TMEM190, TMEM256, NMRK2, BCAS2, RSPH9, SLC30A5, OCIAD2, CXCL14, OPN1SW, TRADD, KCTD9, CCDC175, MBD3L4, MORC1, ESAM, ZCCHC10, IPO5, FEZ2, CPQ, ARL15, FGF8, GTF2H2, TRPV5, CHAC1, RO60, IRAK3, PPP4R1, COXFA4L2, NDUFS6, NEMF, CMTM8, NFXL1, ROCK2, PDK1, MNAT1, KNL1, NBAS, GGT1, SPACA3, PRKAA1, DNPH1, UPK2, ZDHHC17, S100A2, GZMH, RGR, PAAF1, FCGRT, PGLYRP3, TMEM87B, RARRES2, SMIM24, AIDA, CRTC2, MT1X, MALT1, CYTIP, TMEM114, STAM2, BLOC1S3, SPTSSA, RWDD4, ZFP1, FGF21, POMZP3, NICN1, CXCL17, GSAP, INHBE, CFAP68, TPGS1, C1QA, FBXO44, TASOR, CYBB, LY6E, CLIC3, KPNA5, CWF19L2, TRAPPC8, APOE, CLK1, CHST12, ACVR2A, RHO, GNAQ, LEPROTL1, RHBDD1, USP37, CNOT8, TMX2, THOC2, ART5, STIL, NT5C2, GGCT, EFCAB13, ZNF32, EED, NMRK1, TIMM10B, OR8S1, TRIQK, TPP2, OR51S1, CYP4A22, ALDH3B2, TMEM59L, PAXIP1, IREB2, AHSG, HMGN3, DCAF17, USP9X, RBM7, AHR, PRADC1, CCDC116, TM9SF3, NUP35, TIMM8B, FGFR1OP2, KLF1, RNF2, PDZD11, MRGPRG, STK39, ACAP2, UCN3, CACUL1, GYPA, LRRC30, TBK1, NELFB, DBNDD2, SBK3, SSTR4, TTC13, VAV3, COBLL1, SCYL1, ZFP36, CCDC18, ROCK1, UBE2D2, MED14, ELMO3, EIF4A2, CLK4, GALK2, RB1, FAM170B, C10orf62, S100A4, BZW1, ORC5, NEDD4, KRTAP10-1, MMRN1, ATXN2, PRAMEF14, QPCT, GNPNAT1, KRTAP10-3, TSN, ZFR, IGFALS, KRTAP11-1, FAM174C, TM6SF1, KISS1, AFTPH, BEND2, VRK2, LRIF1, VPS37A, DBF4, PRKACB, ZNF232, ATL1, CTAG2, NUP107, BIRC2, MIA2, SMIM29, MBOAT2, AHSP, KRT36, MLN, UTP20, TAAR5, EEF1AKMT2, TAX1BP3, APOBEC3B, HTR1B, SLC18A3, ICAM4, KRIT1, DRAXIN, KLHL38, RNASE13, WFDC8, PPP2R5B, TMEM53, AZIN1, TK1, LTBP1, CTSW, CT47B1, CDC73, FAM43A, FUT8, LMNTD2, SANBR, TFAM, IZUMO4, VCX2, UBR5, HSPB9, SMS, DGCR6, NME3, PARN, DOCK11, DRC10, HAUS6, UCN2, GDPD2, COL23A1, CHD1, SCGB1A1, ADAMTS8, C19orf84, PSCA, VN1R1, ZNF253, ERP44, DNAJB14, EXOC6B, GYPE, WFDC12, BMP2K, ATP11B, NMB, DPH2, LIN54, RPA1, MAMDC4, NUDT9, GOLGA6L2, LCE3E, CDC42EP2, VCX, SDHAF4, MITD1, CAAP1, MT1M, IVL, CPEB2, IGFL1, VPS33A, TM7SF3, AGA, PRNP, SPIDR, HOXA7, BBOF1, P4HA1, MT1B, ALX3, IARS2, TPPP2, PIERCE1, ZNF93, PRRX2, BNIP3, FNBP4, GIPR, CYP1A1, KLF2, ELOVL7, DDC, SAV1, TATDN3, GLTPD2, KRTDAP, USP34, PRDM7, EFNB3, KPNA4, TRIP11, IDE, ARHGEF5, TXK, MBNL3, USP12, H3C8, ALG5, NSDHL, CD3G, NPDC1, BBX, FAM149B1, TGM7, STK17A, VMA21, MAPDA, PCGF6, LSM5, IL25, FSAF1, DNA2, RNASEH2B, FXYD1, CAV3, PSMA4, ALG11, CREB3L4, NKX2-6, PADI6, LSM1, CCDC90B, CGGBP1, HLA-G, CEL, SPACA6, UBE2B, LBP, CFAP410, OR10S1, APOO, FBXO4, MON2, PAFAH1B3, LRRC46, FRG2B, SYPL1, SMAD5, NMD3, STT3B, PLEKHG6, ROPN1B, FAM13B, CLDN6, KLK3, STRN3, CD151, RAB5IF, IFI6, FH, IPO7, RPP40, H1-7, PABPN1L, SPANXD, TRMT10C, SIRAL1, STXBP3, NIBAN2, FAM216A, NRIP1, DXO, TANK, PDE5A, DYNC1LI1, ATP8A1, TEX9, NDUFS3, BAALC, IGF2BP3, PAFAH1B1, CDC42EP5, TNKS2, IRAG2, LARP1B, PRSS1, EEF1E1, DRAM2, ATP6V1H, PITPNC1, CAVIN3, ZDHHC20, FBXO17, CCS, FRYL, PVALB, LEMD3, KRTAP6-3, R3HDML, NAE1, RPP21, NUDT15, SNRK, LHB, CDK5, NEK1, MCTP1, STK38, SUGP1, PRAC2, ATG12, GCSH, ARG2, GABPB1, MAT2A, HMG20B, C6orf15, H4C12, URI1, PRB3, OR10G7, RNF141, MEF2C, SH3GLB1, FAM91A1, USPL1, HERC4, CSF3, TEKT2, STAG1, CST9, PLD4, EXOC6, PIK3C2A, HACE1, NSG2, PAK2, MINPP1, CRPPA, RPAP2, SYT6, SMIM35, SPAG11B, RAC3, TTC31, CLEC2D, FYTTD1, NR1H3, MASTL, MAP4K5, SLC7A5, VIRMA, NUDT21, HSF4, WWP1, UBQLN1, KDM8, POLR2K, MRPS18C, SLC71A2, UBR2, COX7A1, LCN6, CDNF, PPP1R21, NKAP, PABPC3, PHIP, MIS18BP1, ZCRB1, PHOX2A, CYRIB, KLK7, CMC2, ATP7A, OGA, HRAS, CUL4B, MLLT3, FAM90A10, MRPL22, HPRT1, MZB1, ARHGAP4, PSMB4, CDK7, FFAR1, AKT3, TCIM, COL27A1, KIF2B, THUMPD1, PRF1, FBXW11, ATP2C1, FBXL14
Column: abb3461_Table_S4.xls-Validation_cohort_DEGs-Unnamed_0
Caption: Table S4

Paper: PMC7673759
